Paper: PMC11704396
Source: Rummagene, which extracts columns of genes from supplementary tables. Genes are given as human symbols even where the study used another organism, and not in the table's order.

Column: bt-33-1-155.nxml-Table_1-Gene_name
Genes (5): MYC, PARP1, RRM2, RAD51, HPRT1
